Paper: PMC11054607
Source: Rummagene, which extracts columns of genes from supplementary tables. Genes are given as human symbols even where the study used another organism, and not in the table's order.

Column: nutrients-16-01148.nxml-Table_1-Primer_Name
Genes (7): TNFRSF13B, CXCL13, CCR6, TNFSF13B, TNFRSF17, CCL20, CXCR5
